Paper: PMC12217911
Gene lists read by software from the paper's tables and supplementary files (Rummagene). Names were converted to human gene symbols, whatever the organism studied; row order is not kept.

Column: 13048_2025_1726_MOESM2_ESM.docx-0-ESR1
Genes (29): ADPRS, AIFM1, AIMP2, CAST, COL8A1, CUL4A, CYBB, DCAF10, DDB1, DIABLO, ESR2, FEN1, GPX4, HK1, MAPK8, MCL1, NAMPT, NAT10, NCF1, OTUD1, PARP1, PTEN, RAB33A, RIPK1, RNF146, SIRT1, SQSTM1, STING1, TOMM20

Column: 13048_2025_1726_MOESM3_ESM.xlsx-Sheet1-Supplementary_Table_1_The_gene_list_of_parthanatos-related_gene_signatures
Genes (30): ADPRS, AIFM1, AIMP2, CAST, COL8A1, CUL4A, CYBB, DCAF10, DDB1, DIABLO, ESR1, ESR2, FEN1, GPX4, HK1, MAPK8, MCL1, NAMPT, NAT10, NCF1, OTUD1, PARP1, PTEN, RAB33A, RIPK1, RNF146, SIRT1, SQSTM1, STING1, TOMM20
